Paper: PMC2751751
Source: Rummagene, which extracts columns of genes from supplementary tables. Genes are given as human symbols even where the study used another organism, and not in the table's order.

Column: 1471-2350-10-91-S1.xls-Tabelle1-Supplementary_Table_1_Allele_frequencies_and_summary_statistics_for_all_SNPs; 1471-2350-10-91.nxml--Gene
Caption: The number of SNPs genotyped in each gene is shown in Table **1**  Additional file 1Supplementary table 1. Allele frequencies and summary statistics for all SNPs  Click here for file
Genes (9): CYP1B1 MFN1 MFN2 OPA1 OPTN PARL RDX SNX16 SOD2
